Paper: PMC13336568
Gene lists read by software from the paper's tables and supplementary files (Rummagene). Names were converted to human gene symbols, whatever the organism studied; row order is not kept.

Column: ADVS-9999-e76143-s001.xlsx-Supplementary_Table1-Unnamed_1; ADVS-13-e76143-s003.xlsx-Supplementary_Table1-Unnamed_1
Genes (147): ABCC9 ABHD11 ACTR2 AFMID AHSA1 AKT3 ANKRD10 ANKRD36C ARB2A ASXL1 ATP5F1B B2M B4GALT5 C2CD3 CADM1 CAPRIN1 CCT5 CD2AP CDH17 CDX1 CEACAM6 CIAO2A CNBP COX4I1 COX7B DAD1 DCAF8 DDAH1 DHCR24 DNAJC15 DTL ECHS1 EFCAB14 EIF4EBP2 EMP1 EPS8 ETS2 FAM204A FDFT1 FLNB FRMD1 GNA13 GPRC5A GTF2I GUCY1A2 HADHA HLA-A HSP90AA1 HSPG2 IFI27 KCNQ1 LAPTM4A LIN7C LMO7 LRBA LYPD8 MACC1 MARCKS MGAT5 MRFAP1 MRPL20 MRPL32 MRPS7 MS4A4E MT-ATP6 MT-CO1 MT-CO2 MT-CO3 MT-CYB MT-ND1 MT-ND2 MT-ND3 MT-ND4 MT-ND4L MT-ND5 MT-ND6 MUC12 MYL6B N4BP2L2 NAP1L1 NBEAL1 NBPF20 NBPF26 NBPF8 NDUFA1 NDUFB9 NFIB NUDT19 NUP214 OR2L2 PARD6B PCMTD1 PERP PICALM PIGK PLEKHA6 PMM2 PNPO PPIA PPP2R5A PRAP1 PRKG1 PROM1 PSMA4 PSMA7 PSMB6 RAB2A RAB3B RMND5A RNF11 RNF43 RPL14 RPL23 RPL23A RPL30 RPL41 RPN1 RPS29 S100P SDCBP2 SEL1L3 SEMA6D SERINC2 SERPINB6 SGIP1 SLC12A2 SLC20A1 SND1 SRRM2 SUSD6 TAF7 TM4SF1 TMBIM4 TMED2 TMED4 TSPAN3 TXN UBC UBR2 VDAC1 VEZT WDR47 YWHAE ZNFX1 ZNG1A ZNG1B ZNG1F

Column: ADVS-9999-e76143-s002.xlsx-Supplementary_Table2-Unnamed_1; ADVS-13-e76143-s002.xlsx-Supplementary_Table2-Unnamed_1
Genes (263): ACTG1 AGMAT AHR ALDH6A1 ALYREF ANAPC16 ANP32E APOL6 ARMC10 ARMC9 ARNT ARPIN ARSD ARSL ASAH1 ATG12 ATG4B ATP5F1B ATP5MC2 B3GNT3 BCL10 BCL2L2 BORCS8 C11orf58 C1QTNF3 CA13 CACFD1 CANX CAP1 CASP8 CCDC120 CCNYL1 CCT7 CD2AP CDC42BPA CDC42EP5 CDHR5 CEBPZOS CFLAR CLPX CNOT7 CORO1C CPT1A CTBP1 CYBA DCAF16 DDOST DHFR DNAJC15 DTYMK EEF1D EIF2AK2 EIF5A EMP2 EPB41 EXOSC2 FADD FAM20B FBXO30 FCF1 FCGBP FGFR3 FXYD3 GABARAPL1 GABPB2 GATD1 GBP4 GLS GM2A GNAS GNB4 GNPDA1 GPALPP1 GPSM2 GPX1 GSDMD GSTP1 GTPBP6 HLA-C HLA-G HMGA1 HNF4A IFI27 IFNAR1 IFNAR2 IGF2 IGSF6 INIP INO80 INSL3 KAT8 KDSR KIAA1143 KIF13A LGALS4 LILRB2 LLGL2 LONP2 LSR LZIC MACC1 MAML2 MAPK13 MDM2 MDM4 MED24 MIF MINK1 MORF4L1 MPHOSPH8 MRI1 MRPL36 MUC3A MYL6 MYO1C NCBP2AS2 NDE1 NDUFS1 NEU4 NIBAN1 NOP14 NPEPPS NPIPB5 NR1H2 NSMCE1 NSMF ORC2 ORMDL2 PCCB PCGF2 PCMTD1 PCNP PECAM1 PGAM5 PHAX PHB2 PHKG2 PKM PLEKHA2 PLXNB2 PNRC2 PPDPF PPIA PPIB PRKCSH PROSER3 PSMB2 PSMB4 PSMD12 PTPRG RAB11FIP3 RBBP9 RDX RER1 RNASEH1 RND3 RNF115 RNF169 ROCK2 RPL12 RPL13A RPL18 RPL30 RPL36 RPL37A RPL7L1 RPL8 RPLP0 RPLP1 RPS10 RPS11 RPS13 RPS16 RPS19 RPS2 RPS21 RPS24 RPS3 RPS5 RPS6 RPS9 S100P SDE2 SDHAF4 SERBP1 SFT2D2 SH3BP2 SLC17A5 SLC25A1 SLC25A11 SLC25A3 SLC25A46 SLC25A5 SLC2A3 SLC35A3 SLC35F5 SLC38A10 SLCO5A1 SMAD2 SMIM14 SNRPD2 SOD1 SOD2 SON SOX4 SPAG9 SPC24 SPPL2A SRGN SRSF10 SSR3 STK4 SUSD6 TAPBP TCF4 TEP1 TGOLN2 THOC6 TIAL1 TIMM13 TIMM29 TMBIM4 TMEM131 TMEM170A TMOD3 TMPO TMT1A TRIM5 TRIM56 TTC3 TUBA1C TXNDC15 UBA52 UBC UBE2I UCK2 UGGT1 UPF2 USP53 UTP23 VPS28 VPS35 VPS41 WAPL WDR73 XIAP YIPF4 ZBTB33 ZDHHC20 ZFR ZFX ZGRF1 ZKSCAN1 ZNF12 ZNF213 ZNF280D ZNF440 ZNF587B ZNF69 ZNF814 ZNF84 ZNF90 ZSWIM1
